Paper: PMC13581598 (part 10 of 15)
Gene lists read by software from the paper's tables and supplementary files (Rummagene). Names were converted to human gene symbols, whatever the organism studied; row order is not kept.

Column: 41586_2026_10877_MOESM15_ESM.xlsx-18mo_-_CDM4-Unnamed_6
Genes (395): ACAT1, ACTG1, ADM, AGAP1, AGL, AIG1, AK4, AKR1C3, ALDH2, ALDOC, ANAPC11, ANAPC16, ANGPTL4, ANKRD28, ANKRD37, APLN, ARHGAP21, ARHGAP5, ARLN, ASAH1, ASPH, ATP1A2, ATP5F1B, ATP5F1C, ATP5F1D, ATP5F1E, ATP5IF1, ATP5MC1, ATP5MC3, ATP5ME, ATP5MF, ATP5MG, ATP5MJ, ATP5MK, ATP5PD, ATP5PF, ATP5PO, ATP6V1F, ATRAID, BANF1, BDH2, BEX2, BHLHE40, BHLHE41, BMP7, BNIP3, BNIP3L, BRK1, BST2, C1QTNF1, C1orf122, CA12, CA2, CA4, CA9, CABIN1, CALM1, CALM2, CAMK2N1, CAV1, CCDC107, CD9, CFAP96, CHCHD10, CHMP2A, CHPF, CHURC1, CIAO2B, CLSTN2, CNBP, COMMD6, COPRS, COX14, COX4I1, COX5A, COX5B, COX6A1, COX6B1, COX6C, COX7A2, COX7B, COX7C, COX8A, COXFA4, CRYL1, CSRP2, CST3, CUTA, CXXC5, CYCS, DAAM2, DAD1, DARS1, DDIT4, DDIT4L, DDT, DHRS3, DNAJB2, DNER, DPYSL2, DRAP1, DYNLL1, DYNLT1, EEF1B2, EFHD1, EGFR, EGLN1, EGLN3, EID1, EIF1, EIF3K, ELOB, ENDOG, ENHO, ENO1, ENO2, ENY2, EPHB1, ERH, ERO1A, ETFB, FAM162A, FAM229B, FAU, FGF11, FSTL1, FTH1, FTL, GAPDH, GBE1, GHITM, GNA13, GPI, GPNMB, GPX4, GSN, GSTM3, GSTP1, GUK1, HAGH, HEPACAM, HILPDA, HINT1, HK2, HLA-A, HLA-B, HLA-C, HNRNPK, HSBP1, HSF4, HSPB1, HSPE1, ID2, IFI44L, IFI6, IFIT1, IGFBP2, IGFBP4, IGFBP5, INSIG2, ISCA1, ISG15, ITGB3BP, JAM2, KCTD16, LAMA4, LAMTOR5, LDB2, LDHB, LIPG, LNPK, LOX, LSM2, LSM3, LYPLAL1, MAP1LC3B, MAPT, MDGA2, MDH1, METTL5, MGST3, MICOS10, MIF, MOB3B, MPC1, MPC2, MRPL17, MRPL51, MRPS18C, MRPS24, MT1E, MT1G, MT1X, MT2A, MT3, MTLN, MTPN, MXI1, MZT2A, MZT2B, NDRG2, NDUFA1, NDUFA12, NDUFA13, NDUFA2, NDUFA3, NDUFA5, NDUFA6, NDUFA7, NDUFA8, NDUFA9, NDUFAB1, NDUFB1, NDUFB10, NDUFB11, NDUFB2, NDUFB3, NDUFB4, NDUFB5, NDUFB6, NDUFB7, NDUFB8, NDUFB9, NDUFC1, NDUFS5, NDUFS6, NDUFS7, NDUFS8, NEGR1, NFIX, NIPSNAP2, NMB, NOL3, NR2F1, NRBP2, NRN1, NRXN1, NTM, NUCKS1, NUPR1, OBSL1, OGFRL1, OSBPL1A, P4HA1, PARK7, PDK1, PDK3, PEBP1, PFKFB4, PFKP, PGAM1, PGK1, PGM1, PKM, PLAAT3, PLAAT4, PLCB4, PLOD1, PLOD2, PNKD, POFUT4, POLR2G, POLR2H, POLR2I, POLR2K, PPA1, PPDPFL, PPP2R1A, PRDX2, PRDX4, PRDX5, PSAT1, PSMA6, PSMA7, PSMB3, PTGDS, PTGES3, PTMA, PTMS, RBIS, RBPJ, RBX1, RHOBTB3, RNF181, RNF187, RNF5, RNMT, ROMO1, RORA, RPL13A, RPL17, RPL19, RPL21, RPL22, RPL24, RPL27, RPL27A, RPL30, RPL32, RPL36, RPL37A, RPL39, RPL41, RPL8, RPL9, RPLP1, RPLP2, RPS11, RPS12, RPS13, RPS14, RPS15, RPS19, RPS20, RPS21, RPS25, RPS27, RPS27A, RPS27L, RPS28, RPS29, RPS3A, RPS6, RWDD1, S100A10, SAP30, SCD, SDHD, SEC61B, SEC61G, SELENOK, SELENOW, SEM1, SERF2, SERP1, SF3B6, SIVA1, SKP1, SLC15A4, SLC25A11, SLC25A4, SLC25A5, SLC2A1, SLIRP, SMAP1, SMIM26, SNAP23, SNRPD2, SNTA1, SNX3, SORCS3, SORL1, SPCS1, SRP14, SRP9, SRSF9, SSBP1, SSR3, TCEA1, TECR, TET1, TKT, TMEM14B, TMEM14C, TMEM256, TMEM258, TMEM38A, TMT1A, TPI1, TPPP3, TPT1, TRIM2, TSPAN7, TUBA4A, TXN, TXNIP, UBC, UBE2E1, UBL5, UNC5B, UQCR10, UQCR11, UQCRB, UQCRFS1, UQCRH, UQCRQ, VAMP2, VDAC1, VDAC2, VDAC3, VEGFA, VKORC1, WDR45B, ZFP36L1, ZNF395

Column: 41586_2026_10877_MOESM15_ESM.xlsx-18mo_-_CDM4-Unnamed_14
Genes (386): ABTB3, ACTG1, ADAM9, ALPK2, AP1S2, APEX1, APRT, ARID5B, ASCL1, ATP5MC2, ATP6V1G1, BAX, BAZ2B, BBLN, BEX1, BEX3, BEX4, BTF3, BTG1, C12orf57, C1QBP, C1QL1, CACNA2D1, CBX3, CCDC167, CCND2, CCT2, CCT3, CCT6A, CDH20, CDK2AP1, CDK6, CEMIP2, CHCHD2, CHL1, CIRBP, CKB, CLTA, CNKSR2, COLGALT2, COMMD2, COMMD6, COX16, CPNE4, CSNK2B, CTNNB1, DACH1, DBI, DDX5, DGKB, DLL1, DNAJC1, DPYD, DPYSL3, DSCAML1, DYNLL1, EDF1, EEF1A1, EEF1B2, EEF1D, EEF1G, EEF2, EGR1, EIF3A, EIF3E, EIF3F, EIF3H, EIF4A1, EIF4B, EIF4G2, EIF5B, ELF1, ELOB, ELOC, ENAH, EPHA4, ETV1, FABP7, FAM110B, FAU, FLRT2, FOS, FOXG1, FRMD4A, FSCN1, FXYD6, FZD7, GABARAP, GADD45G, GALNT10, GAR1, GFAP, GLCCI1, GNG5, GPM6B, GRIK3, GSTP1, GTF2I, H2AZ1, H3-3A, H3-3B, HEXIM1, HMGB1, HMGN3, HNRNPA1, HNRNPA3, HNRNPAB, HNRNPDL, HNRNPH1, HNRNPH3, HNRNPM, HNRNPR, HOPX, HSP90AB1, ID1, ID3, IER2, IFI16, IL1RAPL1, IMMP2L, JPT1, KCNIP4, KDM3B, KDM5B, KIF1B, KLHDC8A, KRT10, LAPTM4B, LDHB, LDLRAD3, LGALS1, LGALS3, LHFPL6, LIMA1, LRRC23, LRRC75A, LSM2, LSM7, MAP1LC3A, MAP2, MAP3K1, MARCKS, MARCKSL1, MCL1, MCUB, MEGF11, METTL9, MGAT4C, MIMS2, MMP2, MOXD1, MRPS34, MYL12B, NACA, NAP1L1, NAP1L4, NCAN, NDUFA11, NDUFAF8, NDUFC2, NETO2, NFE2L3, NKAIN3, NLGN4X, NME1, NME2, NONO, NOP10, NPM1, NPY, NRG1, NSA2, NUCLEOLIN, ODC1, OST4, PABPC1, PAK3, PDCD6, PDGFD, PDGFRA, PDLIM4, PELI2, PFDN5, PHB2, PHLDA1, PIK3R3, PLA2G12A, PODXL, POLR1D, POLR2L, POU3F3, PPIA, PPIB, PPP1CB, PPP1R14B, PRDX1, PRDX6, PSMB1, PSMB5, PTMS, PTPRS, PTPRZ1, RAB13, RABAC1, RACK1, RAN, RANBP1, RBM3, RBM8A, RCN2, RHEB, RHOB, RHOJ, RNF7, ROMO1, RPAIN, RPL10, RPL10A, RPL11, RPL12, RPL13, RPL13A, RPL14, RPL15, RPL17, RPL18, RPL18A, RPL19, RPL21, RPL22, RPL22L1, RPL23, RPL23A, RPL24, RPL26, RPL27, RPL27A, RPL28, RPL29, RPL3, RPL30, RPL31, RPL32, RPL34, RPL35, RPL35A, RPL36, RPL36A, RPL36AL, RPL37, RPL37A, RPL38, RPL39, RPL4, RPL41, RPL5, RPL6, RPL7, RPL7A, RPL8, RPL9, RPLP0, RPLP1, RPLP2, RPS10, RPS11, RPS12, RPS13, RPS14, RPS15, RPS15A, RPS16, RPS17, RPS18, RPS19, RPS2, RPS20, RPS21, RPS23, RPS24, RPS25, RPS26, RPS27, RPS27A, RPS27L, RPS28, RPS29, RPS3, RPS3A, RPS4X, RPS4Y1, RPS5, RPS6, RPS7, RPS8, RPS9, RPSA, RSL24D1, RTRAF, S100A11, S100B, SAP18, SARNP, SCP2, SEC11A, SEC61B, SEMA5A, SEMA6A, SEPTIN11, SERBP1, SET, SETBP1, SF3B5, SF3B6, SFPQ, SHROOM3, SKIL, SLC25A3, SLC25A5, SLC25A6, SLC35F1, SMARCC1, SMS, SNRPD1, SNRPD2, SNRPE, SNRPG, SNRPN, SNTG1, SORCS1, SOX11, SOX2, SOX4, SOX5, SRI, SRP14, SRSF3, SRSF9, ST6GALNAC5, STMN1, SUB1, SUMO1, SUMO2, TBCA, TCEAL4, TCEAL7, TCEAL9, TCF12, TCF4, THBS1, TLE1, TMA7, TMEM108, TMEM158, TMEM98, TMSB10, TMSB4X, TMT1B, TOMM20, TOMM5, TOX, TPT1, TRIM24, TRIR, TRPM3, TUBA1A, TUBB2B, TUBB3, UBA52, UBE2D2, UBE2S, UQCRH, VIM, WDR83OS, YBX1, YWHAB, YWHAE, ZC3H15, ZEB1, ZFHX4, ZFPM2, ZMAT3, ZNF106, ZNF428, ZNF704, ZNF706

Column: 41586_2026_10877_MOESM15_ESM.xlsx-18mo_-_CDM4-Unnamed_22
Genes (201): ABCD4, ADARB2, ADGRL3, AGBL3, AGTPBP1, AK9, AMN1, ANKH, APBA2, APBB2, ARFGAP2, ARHGAP17, ARHGAP6, ARHGEF2, ARHGEF4, ARK2C, ARL4D, ARMCX5-GPRASP2, ASAP2, ATCAY, ATG14, BASP1, BCAR1, BCL10, BEND6, BET1L, BEX1, BLZF1, BNC2, C11orf65, CARS2, CCDC127, CCDC77, CCT4, CDKL1, CDKN1B, CDR2, CELF4, CEP135, CHRM3, CNST, CNTRL, COX20, CRAMP1, CUBN, CUTC, DDX24, DDX31, DEAF1, DENND10, DENND5B, DERA, DNAJC17, DNHD1, DPY19L4, EDEM3, ELMO1, EXOC7, FAM133B, FAM151B, FBXL13, FBXO16, GGA2, GGNBP2, GID8, GLCE, GNL3, GOLPH3L, GPRC5A, GRIA1, GRK4, GTF2A1, GTF2H3, HAUS2, HDAC5, HECW1, HELQ, HHAT, HIP1, HMGN4, HNRNPL, HSF1, IDNK, IFT140, IFT74, IFT81, IPPK, ISY1, KCNQ5, KCTD2, KIAA0408, KIAA1217, LCORL, LRRC7, MAD2L1BP, MAPK14, MAPK8IP3, MDC1, MED11, MFAP1, MORC3, MPHOSPH8, MRPS10, MRPS35, MTFR1, MVP, NCOA6, NETO2, NOCT, NPRL3, NUP210L, OSBP, OSBPL8, P4HA2, PCCA, PDE4D, PDPR, PHLPP2, PIGH, PIP4K2A, PM20D2, POFUT4, POLH, PPM1E, PSPH, PTPN9, PTPRD, PTRH2, RBM20, RBM48, RBM4B, RIPOR2, RMND1, RNF4, ROBO1, RPGRIP1L, RPIA, RPP38, RRAS2, SACK1E, SCAMP5, SDAD1, SDK1, SEMA3C, SGMS1, SH3GL1, SHARPIN, SHB, SINHCAF, SLC26A2, SLC35E3, SLC7A6, SMG5, SNAP91, SNIP1, SNX25, SOCS6, SUPT16H, SVIL, SYT1, TARDBP, TBC1D7, TBPL1, TCEAL7, TMEM260, TMPRSS9, TNRC6C, TOLLIP, TOM1, TOR1B, TSLIG2, TTC39B, TTC9C, TUBB3, TUBB6, TUBGCP4, TXNL4B, UBALD2, UBE4A, UQCC1, VPS72, WDR19, XPO4, YES1, YTHDF1, ZBED8L, ZBTB37, ZBTB38, ZCWPW1, ZNF195, ZNF24, ZNF268, ZNF28, ZNF329, ZNF425, ZNF429, ZNF562, ZNF641, ZNF81, ZNF852, ZNFX1

Column: 41586_2026_10877_MOESM15_ESM.xlsx-18mo_-_CDM4-Unnamed_30
Genes (259): ABCG1, ACKR4, ACOT7, ACOXL, ACVR2A, ADARB1, ADARB2, ADGRB3, AGTPBP1, AKT3, ANKHD1, ANKRD28, APBA2, AREL1, ARHGAP28, ARID3A, ASB3, ASPHD2, ASXL3, ATP8A2, BCR, BEAN1, BICDL1, BIK, BSN, C11orf87, C1orf21, C5orf63, CACNA1B, CACNA2D3, CACNG4, CACNG7, CAMSAP3, CCSER1, CDH12, CDH18, CDH4, CELF4, CELF5, CFAP299, CHRNA7, CHST11, CNTN5, CNTNAP4, COG6, COL25A1, COL8A2, CRACD, CREBBP, CRLF3, CSMD3, DAPK1, DCC, DCLK1, DENND2A, DHODH, DHX34, DLGAP3, DNAH1, DOP1A, DPH1, DSCAM, DSCAML1, DSCC1, DTNB, EBLN2, EDIL3, EEIG2, ELAVL2, ELMO1, EOLA1, ERBB4, ERC2, FAM221A, FAT3, FBLIM1, FBN3, FBXL20, FGF12, FIGNL1, FLRT2, FRMD4A, FRMPD4, FRRS1L, GABRB3, GABRG3, GABRR1, GAD1, GARIN1A, GARIN2, GLIPR1L2, GNE, GPR180, GPR35, GRID2, GRM3, H2BC26, HECW1, HECW2, HSPA14, IDO2, IL1RAPL2, IL4I1, INSM2, IRAK2, JAZF1, JMJD6, KATNIP, KCNAB3, KCNB2, KCNG2, KCNH7, KCNIP3, KCNMB4, KCNQ3, KHDRBS2, KIAA1328, KIAA1549L, KIRREL3, KISS1, KLHDC1, L3MBTL4, LAMP5, LHFPL4, LRRC57, LRRC7, LUZP2, LY6G5B, MAPK8IP2, MBLAC2, MCU, MED13L, METAP1D, METTL2B, MKRN2, MPPED1, MRAP, MTMR7, MTRR, MTSS1, MYO1D, MYT1L, NARS2, NBEA, NBPF11, NETO1, NIBAN3, NMNAT2, NNAT, NPIPB6, NRXN1, NSG2, OGG1, OPCML, OR4D9, P2RX7, PAK3, PAPSS2, PDE1B, PDE4D, PHACTR3, PLCB1, PLCL2, PLD5, PLET1, PLPPR5, PPARGC1B, PPFIA2, PRICKLE1, PRPF40B, PSTPIP1, PTPRD, PTPRN2, PTPRO, RAB27B, RAG2, RASA1, RASGRP4, RBFOX3, RCBTB2, REN, RERG, RGPD8, RGS7, RHOF, RIMKLA, RIMS1, RSKR, SCRT2, SDK2, SDS, SEL1L3, SEMA3C, SEMA3F, SGCD, SGCZ, SGO1, SGSM1, SHANK1, SHANK2, SHISA9, SIX5, SLA, SLC22A12, SLC2A13, SLC35F4, SLC6A20, SLC7A7, SLC8A1, SLCO5A1, SMIM17, SMOC2, SMPD3, SORBS1, SORBS2, SPHKAP, SPOCK1, SPOCK3, SSTR2, STAG1, STMN2, SVEP1, SWSAP1, SYN2, SYT16, SYT5, TAF5L, TBC1D9, TBKBP1, TBXAS1, TF, TFR2, THRB, THSD7A, TMEFF2, TMEM121, TMEM179, TMLHE, TNRC6B, TOX2, TRIL, TRIT1, TRPV4, TSHZ1, TXNRD3, UBASH3B, UHMK1, UNC79, USP10, WNT3A, YY2, ZC4H2, ZIC3, ZKSCAN4, ZNF25, ZNF699, ZNF718, ZNF747, ZNF829

Column: 41586_2026_10877_MOESM15_ESM.xlsx-18mo_-_CDM4-Unnamed_38
Genes (1043): ABI2, ACP1, ACTB, ACTG1, ACTL6A, ACYP1, ADNP, AFDN, AFF3, AFG2A, AKNAD1, ALG5, ALYREF, ANAPC11, ANAPC15, ANGPTL1, ANKUB1, ANLN, ANP32A, ANP32B, ANP32E, AP2S1, APEX1, APOLD1, ARF5, ARHGAP11A, ARHGAP11B, ARHGAP19, ARHGAP32, ARID1A, ARL4D, ARL6IP1, ARL6IP4, ARL6IP6, ARPC2, ARPC3, ARPC5L, ARX, ASAP1, ASCL1, ASF1B, ASPM, ASRGL1, ATAD2, ATAD5, ATP5F1B, ATP5F1C, ATP5MC2, ATP5MG, ATP5PD, ATP5PF, ATP5PO, AURKA, AURKAIP1, AURKB, AUTS2, BACC1, BANF1, BARD1, BASP1, BAX, BAZ1B, BBLN, BCL11A, BCL7C, BEST3, BEX1, BEX3, BIRC5, BLOC1S1, BLVRA, BRD8, BRIP1, BTF3, BTF3L4, BTG1, BTG3, BUB1, BUB1B, BUB3, BUD31, BZW1, C11orf96, C12orf57, C18orf32, C19orf53, C1QBP, C21orf58, C8orf88, CACNG4, CACYBP, CALM2, CALM3, CAMK2N1, CARHSP1, CASP6, CBX1, CBX3, CBX5, CCDC138, CCDC167, CCDC34, CCDC59, CCDC88A, CCNA2, CCNB1, CCNB2, CCND2, CCNE2, CCNG2, CCNI, CCP110, CCSAP, CCT2, CCT3, CCT4, CCT5, CCT6A, CCT8, CDC20, CDC25C, CDC45, CDC5L, CDCA2, CDCA3, CDCA5, CDCA8, CDH2, CDK1, CDK6, CDKN2C, CDKN3, CDV3, CELF1, CEMIP2, CENPA, CENPC, CENPE, CENPF, CENPH, CENPK, CENPM, CENPN, CENPP, CENPQ, CENPU, CENPV, CENPW, CENPX, CEP112, CEP128, CEP135, CEP57, CERS6, CFAP97, CFL1, CHCHD2, CHCHD5, CHD7, CHD9, CHEK1, CHIC2, CHL1, CIP2A, CIRBP, CIT, CKAP2, CKAP2L, CKAP5, CKB, CKLF, CKS1B, CKS2, CLIC1, CLNS1A, CLSPN, CLTA, CMC2, CMSS1, CNBP, COMMD2, COMMD4, COMMD6, COPS3, CORO1C, COX16, COX20, COX7A2L, COX8A, CPSF6, CSDE1, CSE1L, CSNK2B, CTCF, CUEDC2, CUX1, CYBA, DAPK1, DBF4, DBI, DBN1, DCK, DCLRE1C, DCP2, DCTN3, DCTPP1, DCX, DCXR, DDAH2, DDX39A, DDX39B, DDX42, DDX46, DDX5, DEF8, DEK, DENND2A, DEPDC1B, DESI2, DGUOK, DHFR, DHPS, DHX9, DIAPH3, DLGAP5, DLL1, DLX1, DLX2, DNA2, DNAJC7, DNAJC8, DNAJC9, DNMT1, DPYSL3, DRAP1, DSEL, DSN1, DTL, DTYMK, DUT, DYNC1LI2, DYNLL1, DYNLT1, DYNLT2B, E2F3, E2F7, EBP, EBPL, ECI1, ECT2, EDF1, EEF1A1, EEF1B2, EEF1D, EEF1E1, EEF1G, EEF2, EIF1AX, EIF1AY, EIF1B, EIF3A, EIF3E, EIF3F, EIF3H, EIF3L, EIF4A1, EIF4B, EIF4EBP1, EIF5A, EIF5B, ELAVL1, ELAVL4, ELOB, ELOC, EMC9, EMP2, ENAH, ENC1, ENY2, EPB41L3, EPHB2, ERH, ESCO2, ETV5, EVL, EXOC6, EXOG, EXOSC8, EZH2, FAM107B, FAM111B, FAM133B, FAM168A, FAM177A1, FANCA, FANCC, FANCD2, FANCI, FANCL, FARP1, FAU, FBL, FBXL5, FBXO5, FEN1, FIBP, FKBP3, FRG1, FRMD4A, FRMD4B, FSCN1, FUBP1, FUS, FXYD6, G2E3, GABARAP, GAD2, GAP43, GAS1, GDI2, GGCT, GGH, GLCCI1, GLCE, GLO1, GLRX5, GMNN, GMPS, GNAI3, GNB2, GNG10, GNG4, GNG5, GNL2, GPN3, GPSM2, GPX4, GSPT1, GSTA4, GSTP1, GSX2, GTF2A2, GTF2I, GTF3A, GTF3C6, GTSE1, GUSB, H1-10, H1-2, H1-4, H1-5, H2AC20, H2AX, H2AZ1, H2AZ2, H3-3A, H3-3B, H3C2, H4C3, HACD3, HAT1, HAUS1, HAUS8, HDAC2, HDGF, HDGFL3, HDIP1, HELLS, HINT1, HINT2, HIPK2, HIRIP3, HJURP, HMGB1, HMGB2, HMGB3, HMGN1, HMGN2, HMGN3, HMGXB4, HMMR, HNRNPA0, HNRNPA1, HNRNPA2B1, HNRNPA3, HNRNPAB, HNRNPC, HNRNPD, HNRNPDL, HNRNPF, HNRNPH1, HNRNPH3, HNRNPK, HNRNPM, HNRNPR, HNRNPU, HNRNPUL1, HP1BP3, HPF1, HRAS, HSP90AB1, HSP90B1, HSPD1, HTATSF1, IER3IP1, IFT25, IGF2BP3, IGFBP2, IKBIP, IL1RAPL1, ILF2, ILF3, IMMP1L, INSM1, IPO7, ITGAE, JADE1, JMJD1C, JPT1, JPT2, JTB, KAT6A, KCNH7, KCNIP4, KDM1A, KHDRBS1, KHSRP, KIF11, KIF14, KIF15, KIF18A, KIF18B, KIF20B, KIF22, KIF26B, KIF2A, KIF2C, KIF4A, KIF5B, KIFC1, KLF12, KLHDC8A, KMT5A, KNL1, KNSTRN, KPNA2, KPNB1, KRT10, LAPTM4B, LBR, LDHB, LGALS1, LIMA1, LIN54, LIN9, LMNB1, LRR1, LSM2, LSM3, LSM4, LSM5, LSM6, LSM7, LSM8, LUC7L3, LZIC, LZTS1, MACROH2A1, MAD2L1, MAD2L2, MAGI1, MAGOH, MAGOHB, MANF, MAP2, MAP4K4, MARCHF5, MARCKS, MARCKSL1, MAZ, MCM4, MCM7, MCUB, MDH2, MEAF6, MED10, MED19, MED30, MELK, MEST, METTL9, MGME1, MIB1, MICOS10, MIEN1, MIMS2, MIS18A, MIS18BP1, MKI67, MLF2, MLLT11, MMP16, MMS22L, MND1, MPPED2, MRPL1, MRPL13, MRPL20, MRPL3, MRPL33, MRPL47, MRPL51, MRPL58, MRPS21, MRPS34, MSH2, MTBP, MTSS1, MXD3, MYBL2, MYL12B, MYL6, MYL6B, MYO9B, MZT1, MZT2A, MZT2B, NAA38, NACA, NAP1L1, NAP1L4, NASP, NCAM1, NCAPD2, NCAPD3, NCAPG, NCAPG2, NCAPH, NDC1, NDC80, NDUFA11, NDUFA6, NDUFAF1, NDUFAF8, NDUFB10, NDUFB11, NDUFB6, NDUFB7, NDUFC2, NEDD8, NEK2, NENF, NETO2, NFIB, NFIC, NHSL1, NLGN4X, NME1, NME2, NONO, NOP10, NOP53, NOSTRIN, NPM1, NPY, NREP, NRXN3, NSA2, NSD2, NSMCE4A, NT5DC2, NUCB2, NUCKS1, NUCLEOLIN, NUDC, NUDCD2, NUDT1, NUF2, NUP155, NUP160, NUSAP1, NUTF2, ODC1, OIP5, OLA1, ORC6, PA2G4, PABPC1, PAFAH1B3, PAICS, PAIP1, PAK2, PAK3, PARK7, PARP1, PARPBP, PAXX, PBK, PBRM1, PBX3, PCBP2, PCLAF, PCM1, PCNA, PDAP1, PDCD5, PDGFD, PDGFRA, PEG10, PFDN2, PFDN5, PFN1, PFN2, PGRMC1, PHAX, PHB2, PHC2, PHF19, PHIP, PHPT1, PIGX, PIM3, PIMREG, PIN1, PKIA, PLCB1, PLEKHJ1, PLK1, PLK2, PLK4, PMF1, PNN, POLQ, POLR2F, POLR2J, POP7, PPDPF, PPIA, PPIB, PPIG, PPM1G, PPP1CA, PPP1R14B, PPP2R5E, PPP4C, PRC1, PRELID1, PRIM2, PRKD3, PRKDC, PRMT1, PRPF31, PRPF40A, PRPF6, PRPF8, PRR11, PRRC2C, PSIP1, PSMA2, PSMA3, PSMA4, PSMA6, PSMA7, PSMB1, PSMB2, PSMB3, PSMB6, PSMC3, PSMD6, PSMD8, PSME3IP1, PSMG2, PSRC1, PTBP1, PTBP3, PTGES3, PTMA, PTMS, PTPRS, PTTG1, PUM2, PXMP2, RAB13, RAB3IP, RAB4A, RAB5IF, RABL6, RAC1, RACGAP1, RACK1, RAD18, RAD21, RAD51AP1, RAN, RANBP1, RANGAP1, RASD1, RBBP4, RBIS, RBL1, RBM17, RBM3, RBM4, RBM8A, RBMX, RBX1, RCC2, RCN2, RDX, RECQL, RFC1, RFC2, RFC3, RFC4, RHEB, RIC8B, RIF1, RNASEH2B, RND3, RPA3, RPAIN, RPL10, RPL10A, RPL11, RPL12, RPL13, RPL13A, RPL14, RPL15, RPL17, RPL18, RPL18A, RPL19, RPL21, RPL22, RPL23, RPL23A, RPL24, RPL26, RPL27, RPL27A, RPL28, RPL29, RPL3, RPL30, RPL31, RPL32, RPL34, RPL35, RPL35A, RPL36, RPL36A, RPL36AL, RPL37, RPL37A, RPL38, RPL39, RPL4, RPL41, RPL5, RPL6, RPL7, RPL7A, RPL8, RPL9, RPLP0, RPLP1, RPLP2, RPP21, RPP30, RPS10, RPS11, RPS12, RPS13, RPS14, RPS15, RPS15A, RPS16, RPS17, RPS18, RPS19, RPS2, RPS20, RPS21, RPS23, RPS24, RPS25, RPS26, RPS27, RPS27A, RPS27L, RPS28, RPS29, RPS3, RPS3A, RPS4X, RPS4Y1, RPS5, RPS6, RPS7, RPS8, RPS9, RPSA, RRM1, RRM2, RSF1, RSL24D1, RSPRY1, RTKN2, RTRAF, RTTN, RWDD1, RWDD4, SAC3D1, SAE1, SAP18, SAP30, SARNP, SASS6, SCAND1, SEC11A, SEC61B, SELENOH, SEM1, SEPTIN11, SERBP1, SERINC5, SET, SEZ6L, SF3B4, SF3B5, SF3B6, SFPQ, SGCB, SGO1, SGO2, SH3BGRL3, SIVA1, SKA2, SLBP, SLC25A3, SLC25A5, SLC25A6, SLC4A7, SLCO5A1, SLIRP, SMAD4, SMARCB1, SMARCC1, SMARCD1, SMC2, SMC3, SMC4, SMOC1, SMS, SNF8, SNRNP40, SNRPA1, SNRPB, SNRPB2, SNRPC, SNRPD1, SNRPD2, SNRPD3, SNRPE, SNRPF, SNRPG, SNTG1, SNX6, SOCS2, SON, SORT1, SOX11, SOX4, SP9, SPC24, SPC25, SPCS2, SRI, SRP14, SRP9, SRRM1, SRRM2, SRSF1, SRSF10, SRSF2, SRSF3, SRSF6, SRSF7, SRSF9, SSB, SSBP1, SSBP4, SSH2, SSR2, ST8SIA5, STAG1, STAG2, STIL, STK17A, STMN1, STX2, SUB1, SUGP2, SUMO1, SUMO2, SUPT16H, SVBP, SYNC, SYNCRIP, SYNE2, TAC3, TACC3, TAF10, TALDO1, TBCA, TBCB, TCEAL2, TCF12, TCF3, TCF4, TCP1, TFDP1, TFDP2, THOC7, THUMPD1, TIAM1, TIAM2, TIMM10, TLE1, TLE5, TMA7, TMEM106C, TMEM158, TMEM160, TMEM183A, TMEM237, TMEM258, TMEM97, TMPO, TMSB10, TMSB15A, TMSB4X, TOMM20, TOMM22, TOMM5, TOMM6, TOP2A, TOPBP1, TOX3, TP53I13, TPGS2, TPM3, TPM4, TPR, TPRKB, TPT1, TPX2, TRA2B, TRAF4, TRAPPC1, TRAPPC4, TRIM13, TRIM24, TRIR, TRMT112, TROAP, TSLIG1, TTC28, TTK, TUBA1A, TUBA1B, TUBB, TUBB2A, TUBB2B, TUBB3, TUBB4B, TUBB6, TXNDC17, TXNDC9, TXNL1, TXNL4A, TYMS, UBA2, UBA52, UBALD2, UBB, UBE2C, UBE2D2, UBE2E3, UBE2I, UBE2L3, UBE2M, UBE2R2, UBE2S, UBE2T, UBE2V2, UBTF, UBXN1, UFD1, UHRF1, UQCC2, UQCRH, URI1, USP1, USP16, UTP23, UXT, VBP1, VDAC2, VDAC3, VEZF1, VRK1, WDR76, WDR83OS, WSB2, XPO1, XRCC5, XRCC6, XRN2, YBX1, YEATS4, YTHDF2, YWHAE, YWHAH, YWHAQ, ZC3H12C, ZCRB1, ZGRF1, ZNF22, ZNF326, ZNF367, ZNF428, ZNF43, ZNF519, ZNF565, ZNF704, ZNF706, ZNF718, ZNF730, ZNF738, ZWILCH, ZWINT

Column: 41586_2026_10877_MOESM15_ESM.xlsx-18mo_-_CDM4-Unnamed_46
Genes (730): A2M, ABI2, ABRACL, ABTB3, ACTB, ACTG1, ACTN4, ADAM32, ADAM9, ADK, ADNP, AFDN, AFF3, AGPAT4, ALPK2, ALYREF, ANGPTL1, ANKUB1, ANP32B, ANXA1, APEX1, ARF5, ARFGEF1, ARHGAP32, ARHGEF7, ARID1A, ARID1B, ARID4B, ARID5B, ARL4D, ARMH4, ARPC2, ARX, ASAP1, ASH1L, ATP5MC2, ATP6V1G1, ATRNL1, ATRX, ATXN1, AUTS2, BACH1, BACH2, BASP1, BAX, BAZ2B, BBLN, BCL11A, BEX1, BEX3, BMERB1, BPTF, BRD4, BRD7, BRI3, BRK1, BTF3, BTG1, BZW1, C11orf96, C12orf57, C1QBP, CACHD1, CACNB2, CACNG4, CALD1, CAMK2D, CAMK2N1, CAPN5, CASP6, CBX3, CCDC88A, CCND2, CCNI, CCT2, CCT3, CCT5, CCT6A, CDC42, CDCA7L, CDH2, CDH20, CDK2AP1, CDK6, CDV3, CELF1, CELF2, CEMIP2, CENPV, CEP170, CERS6, CFL1, CHCHD2, CHD1, CHD2, CHD7, CHD9, CHIC2, CHL1, CHRM3, CHST11, CIRBP, CKB, CLASP1, CLASP2, CLNS1A, CLTA, CNKSR3, COL8A1, COMMD6, COPG2, CORO1C, COTL1, COX20, CPNE8, CRACD, CREB5, CREBBP, CRK, CRMP1, CSNK1E, CTNNB1, CUX1, CYRIB, DACH1, DAPK1, DBN1, DCBLD2, DCLK1, DCLK2, DCX, DDAH2, DDX17, DDX39B, DDX46, DDX5, DDX52, DDX6, DEK, DENND5B, DHX36, DHX9, DLGAP4, DLX1, DLX2, DLX5, DLX6, DNAH11, DNAJB6, DNAJC7, DOK5, DPYSL3, DPYSL5, DSCAML1, DUOX1, DYNC1I1, DYNC1I2, DYNC1LI2, DYNLL1, EBPL, EEF1A1, EEF1B2, EEF1D, EEF1G, EEF2, EIF2AK3, EIF3A, EIF3E, EIF3F, EIF3H, EIF3L, EIF4A1, EIF4B, EIF4G2, EIF4G3, EIF5A, ELAVL3, ELF1, ELOC, ENAH, EPB41L3, EPC1, EPHA7, ERH, ERRFI1, ETV1, ETV5, EVL, EXOC6, EXTL3, FAM110B, FAM133B, FAM168A, FARP1, FAU, FBXL5, FBXO11, FBXW7, FGD4, FHL1, FJX1, FKBP3, FLRT2, FNBP1L, FOXG1, FOXN3, FRMD4A, FRMD4B, FRYL, FSCN1, FUBP1, FUS, FXYD6, FZD3, GAB1, GABARAP, GAD1, GAD2, GALNT10, GAP43, GATAD2B, GDAP1, GDI2, GLCCI1, GLCE, GNAI2, GNAQ, GNB1, GNB2, GNG10, GNG5, GPATCH8, GPM6B, GRIA1, GRIA2, GRIA3, GRM8, GSE1, GSTA4, GSTP1, GTF2A2, GTF2I, H1-10, H2AZ1, H2AZ2, H3-3A, H3-3B, HAT1, HDAC2, HDGFL3, HIP1, HIPK2, HMGB1, HMGB3, HMGN1, HMGN2, HNRNPA0, HNRNPA1, HNRNPA2B1, HNRNPA3, HNRNPAB, HNRNPC, HNRNPD, HNRNPDL, HNRNPH1, HNRNPH3, HNRNPK, HNRNPM, HNRNPR, HNRNPU, HP1BP3, HSP90AB1, HTATSF1, IGF1R, IGF2BP2, IGF2BP3, IL1RAPL1, ILDR2, ILF2, ILF3, INAFM1, INSM1, IP6K2, IPO9, ITGB8, JMJD1C, JPT1, KALRN, KANSL1, KAT6A, KAT6B, KCND3, KCNH7, KCNIP4, KCNQ2, KDM1A, KDM5B, KHDRBS1, KIAA0408, KIAA1958, KIDINS220, KIF1B, KIF21A, KIF2A, KLC1, KLF12, KLF5, KLF7, KLHDC8A, KMT2C, KMT2E, KMT5B, KRT10, LAMB1, LAMB4, LAPTM4B, LCOR, LDLRAD3, LGALS1, LHFPL6, LIMA1, LITAF, LONRF2, LRCH3, LRRN3, LSM3, LSM4, LSM7, LUC7L3, LZTS1, MACROH2A1, MAGI1, MAP2, MAP3K1, MAP4K4, MAPK10, MAPK8, MARCHF5, MARCKS, MARCKSL1, MBD5, MCUB, MEAF6, MEIS3, MEST, METTL9, MEX3A, MIEN1, MIMS2, MLLT11, MMP16, MMP2, MOXD1, MPPED2, MRC2, MRPL42, MSI2, MTCL1, MTDH, MTSS1, MYL6, MYL6B, MYO1B, MYO5B, NACA, NALF1, NAP1L1, NAP1L4, NASP, NCAM1, NCOR2, NDFIP1, NEDD4L, NETO2, NF1, NFIB, NIPBL, NKAIN3, NLGN4X, NME1, NONO, NOVA1, NPM1, NPY, NRCAM, NREP, NRIP1, NRXN3, NSA2, NTN1, NUCLEOLIN, NUTF2, OGT, OLA1, ONECUT2, OSBPL8, PABPC1, PAFAH1B1, PAFAH1B3, PAK2, PAK3, PBRM1, PBX1, PCBP2, PCDH9, PCM1, PCP4, PDE1C, PDE4D, PDGFD, PDGFRA, PDZRN3, PEG10, PFDN4, PFDN5, PFN1, PFN2, PHB2, PHC2, PHF14, PHLDA1, PHLPP1, PJA2, PKIA, PLCB1, PLK2, PLS3, PMP22, PNN, POLR2F, POU3F3, PPDPF, PPIA, PPIB, PPM1E, PPM1G, PPP1R14B, PPP2CA, PPP2R2D, PPP4C, PPP4R2, PPP4R3B, PRELID1, PRKCA, PRKDC, PRMT1, PROX1, PRRC2B, PRRC2C, PSIP1, PSMA7, PSMD8, PSRC1, PTBP3, PTMA, PTMS, PTOV1, PTPRN2, PTPRS, PTS, PTTG1, PUM1, PUM2, RAB13, RAB3IP, RAB8B, RAC1, RACK1, RAD21, RAN, RANBP1, RBBP4, RBM25, RBM3, RBM39, RBM4, RBM8A, RBMX, RBPJ, RC3H1, RCAN1, RCN2, RDX, RERE, RFTN2, RGS17, RHOBTB3, RHOC, RIPOR2, RND3, RNF130, RNF180, ROBO1, ROBO2, ROCK2, RPAIN, RPL10, RPL10A, RPL11, RPL12, RPL13, RPL13A, RPL14, RPL15, RPL17, RPL18, RPL18A, RPL19, RPL21, RPL22, RPL23, RPL23A, RPL24, RPL26, RPL27, RPL27A, RPL28, RPL29, RPL3, RPL30, RPL31, RPL32, RPL34, RPL35, RPL35A, RPL36, RPL36A, RPL37, RPL37A, RPL38, RPL39, RPL4, RPL41, RPL5, RPL6, RPL7, RPL7A, RPL8, RPL9, RPLP0, RPLP1, RPLP2, RPS10, RPS11, RPS12, RPS13, RPS14, RPS15, RPS15A, RPS16, RPS17, RPS18, RPS19, RPS2, RPS20, RPS21, RPS23, RPS24, RPS25, RPS26, RPS27, RPS27A, RPS27L, RPS28, RPS29, RPS3, RPS3A, RPS4X, RPS4Y1, RPS5, RPS6, RPS7, RPS8, RPS9, RPSA, RSF1, RSL24D1, RSRC2, RTF1, RTN4, RTRAF, S100A11, SARNP, SCG3, SCGN, SEC61B, SEMA3A, SEMA5A, SEPTIN11, SERBP1, SERINC5, SET, SEZ6L, SFPQ, SH3BGRL3, SIPA1L1, SIPA1L2, SKA2, SLC25A3, SLC25A6, SLCO5A1, SLF2, SLTM, SMARCA4, SMARCA5, SMARCC1, SMARCD1, SMC3, SMOC1, SNRPB, SNRPD1, SNRPD2, SNRPE, SNRPF, SNRPG, SNTG1, SOBP, SOCS2, SON, SORT1, SOX11, SOX4, SOX5, SP3, SP9, SPATS2, SRGAP1, SRP14, SRP9, SRPK2, SRRM1, SRSF10, SRSF3, SRSF6, SRSF9, SSH2, SSR2, ST18, ST6GALNAC5, ST8SIA3, ST8SIA5, STAU1, STMN1, STMN4, STRAP, SUB1, SUMO1, SUMO2, SYNCRIP, SYNPR, SYT1, TAGLN2, TAGLN3, TANC2, TBCB, TBL1XR1, TCAF1, TCF12, TCF3, TCF4, TET3, TFDP2, THRAP3, TIAM1, TIAM2, TLE1, TLE5, TMA7, TMEM131, TMEM158, TMEM181, TMEM70, TMEM98, TMSB10, TMSB15A, TMSB4X, TOMM20, TOMM22, TOMM5, TOP2B, TP53I11, TPGS2, TPM3, TPM4, TPT1, TRIR, TTC3, TTYH3, TUBA1A, TUBA1B, TUBB, TUBB2A, TUBB2B, TUBB3, TXNL1, UBA2, UBA52, UBE2B, UBE2D2, UBE2E3, UBE2I, UBE2R2, UBE2S, UBE2W, USP22, VEZF1, VMP1, WDR83OS, WWTR1, XRCC5, XRN2, YBX1, YES1, YTHDF2, YWHAB, YWHAE, YWHAG, YWHAQ, ZBED11, ZDHHC14, ZEB2, ZFAND3, ZFHX4, ZMYND8, ZNF148, ZNF385D, ZNF428, ZNF609, ZNF638, ZSWIM5

Column: 41586_2026_10877_MOESM15_ESM.xlsx-18mo_-_CDM4-Unnamed_54
Genes (229): ACTG1, ADH5, ADM, AKR1C3, ANAPC11, APOE, ARL4C, ARL6IP5, ARLN, ASAH1, ASCL1, ATP1B2, ATP5F1D, ATP5MC1, ATP5MC3, ATP5MF, ATP5MG, ATP5PD, ATP5PF, ATP5PO, ATP6V0E1, ATP6V1F, AURKAIP1, B2M, BAALC, BCAP29, BDH2, BHLHE40, BLVRB, BSCL2, BST2, C1orf122, CA2, CALM1, CALM2, CAV1, CD63, CD9, CEBPD, CHCHD10, CHCHD2, CHPF, CHPT1, CIRBP, CKB, CLU, COX16, COX17, COX4I1, COX5A, COX5B, COX6A1, COX6B1, COX6C, COX7A2, COX7B, COX7C, COX8A, COXFA4, CPE, CSRP1, CSRP2, CST3, CUTA, CYC1, CYCS, CYSTM1, DAD1, DDT, DLGAP1, DNPH1, ECHS1, EID1, EIF1, EIF1B, EIF3K, ENHO, ETFB, FABP5, FAM181B, FAU, FTH1, FTL, G0S2, GABARAP, GABARAPL2, GADD45A, GADD45B, GAPDH, GLUL, GNG5, GNPDA1, GPNMB, GPR37L1, GPX4, GSTM3, GSTO1, GSTP1, GUK1, H2AZ1, H3-3B, HINT1, HLA-A, HMGN3, HOPX, HSBP1, HSPB1, HSPE1, IFI6, ISG15, JUNB, JUND, KRT10, KRTCAP2, LAMTOR1, LAMTOR2, LAMTOR4, LAPTM4A, LGALS3, LHX2, LSM5, MARCKS, MDH1, METRN, MGST1, MGST3, MIF, MLC1, MPC1, MRPS6, MT-ATP6, MT-CO1, MT-CO2, MT-CYB, MT-ND5, MT1E, MT1G, MT1M, MT1X, MT2A, MT3, MYO10, NDRG2, NDUFA1, NDUFA12, NDUFA13, NDUFA2, NDUFA6, NDUFA7, NDUFA8, NDUFAB1, NDUFB1, NDUFB10, NDUFB11, NDUFB2, NDUFB3, NDUFB4, NDUFB5, NDUFB8, NDUFS5, NDUFS8, NDUFV2, NICOL1, NMB, NME2, NME3, NR2F1, PEBP1, PHPT1, PKM, PLAAT3, PLAAT4, PNKD, POMP, PPA1, PRDX1, PRDX2, PRDX5, PRXL2A, PSMA7, PSMB3, PSMB5, PSMB6, PSMD8, PTGDS, PTN, RASD1, REX1BD, RPS19BP1, RPS9, S100A10, S100A13, SAT2, SCRG1, SEC11C, SELENOH, SELENOW, SERP1, SH3BGRL, SLC1A2, SLC25A11, SLC25A5, SLC2A3, SNRPN, SNX3, SOD1, SOX2, SREBF1, SRI, SRP14, TKT, TMEM14C, TMEM59, TPI1, TRIM47, TSC22D4, TSPAN7, TUBA1A, TUBB2B, TUFM, TXN, UBB, UQCC2, UQCR10, UQCR11, VDAC1, VEGFB, WASF2, WBP2

Column: 41586_2026_10877_MOESM15_ESM.xlsx-18mo_-_CDM4-Unnamed_62
Genes (478): A2M, ABHD2, ABLIM1, ACAT2, ACTB, ACTG1, ACTN1, ACTN4, ADAM9, ADAMTS1, ADGRG1, AGPAT5, ALK, ALPK2, ANXA1, ANXA5, AP1S2, AP2M1, AP2S1, APLP2, AQP4, ARID5B, ARMCX3, ARPC2, ARPC3, ARPC5, ARRDC4, ASAH1, ATOX1, ATP1A1, ATP1B2, ATP1B3, ATP2B1, ATP2B4, ATP5F1E, ATP5MC2, ATP6AP1, ATP6V0B, ATP6V0C, ATP6V0E1, ATP6V1F, ATP6V1G1, BACH2, BAX, BBLN, BEX3, BLOC1S2, BMERB1, BRI3, BSCL2, BTF3, C11orf96, C19orf53, C1QL1, CALD1, CALR, CALU, CAMK2D, CAMTA1, CANX, CBX3, CCL2, CCN1, CD151, CD44, CD58, CD59, CD63, CD81, CDC50A, CDH11, CDH2, CDK2AP1, CDKN1A, CDKN2A, CDYL, CFI, CFL1, CHCHD2, CHL1, CLIC1, CLIC4, CLTA, CLTB, CLTC, CNIH3, CNN3, COL11A1, COL5A2, COLGALT2, COTL1, CPE, CPNE4, CREB5, CRYAB, CSDE1, CSTB, CTSB, CTSD, CTSH, CXCL14, CYP51A1, CYSTM1, DBI, DCBLD2, DGKI, DHCR24, DKK3, DLC1, DNM3, DPYD, DSTN, ECI2, EDNRB, EEA1, EEF1A1, EEF1B2, EEF1G, EEF2, EGR1, EID1, EIF1, EIF2AK3, EIF4G2, ELF1, ELN, ELOVL5, EMP1, EMP3, ENAH, EPDR1, F3, FABP7, FAM3C, FAT1, FAU, FDFT1, FDPS, FEZ1, FGF1, FGFRL1, FIS1, FJX1, FLNA, FRMD5, FTH1, FZD7, FZD8, GABARAP, GADD45A, GADD45GIP1, GALNT10, GALNT17, GAP43, GAR1, GASK1B, GCSH, GFAP, GNAI2, GNAS, GNG12, GNG5, GPM6B, GPR137B, GPRC5B, GPRIN3, GPX4, GRIK3, GSN, GTF2H5, GTF3C6, HCFC1R1, HDAC9, HEY1, HIGD1A, HINT1, HIVEP3, HMGCR, HMGCS1, HNRNPA1, HOMER1, HOPX, HS3ST3A1, HSD17B12, HSP90AB1, HSP90B1, HTRA1, ID1, ID3, ID4, IDI1, IDS, IGFBP7, IMMP2L, INSIG1, IQCJ-SCHIP1, ISCU, ITGA3, ITGA7, ITGAV, ITGB1, ITGB5, ITM2B, ITPRID2, KANK1, KCNMA1, KLF6, KRT10, KTN1, LAMB1, LAMB4, LAMC1, LAMP1, LAMP2, LAPTM4B, LDLR, LGALS1, LGALS3, LHFPL2, LHFPL6, LIMA1, LITAF, LMCD1, LMO2, LMO4, LRP12, LTBP3, LYST, MALT1, MAP1B, METRN, MLLT11, MRPL33, MSMO1, MT-CO3, MT-ND1, MT-ND2, MT-ND3, MYL12B, MYL6, MYOF, NACA, NACC2, NALF1, NAP1L1, NAV1, NCAN, NDUFA11, NDUFAF8, NEDD8, NES, NICOL1, NME1, NME2, NOL7, NOP10, NPC2, NPM1, NRCAM, NRP2, NUCLEOLIN, NUDT4, OAZ1, OST4, OXR1, PCSK1N, PDIA6, PDLIM4, PEA15, PFDN5, PFN1, PGM2L1, PGRMC1, PHLDA1, PHLDA2, PHLDA3, PHPT1, PLEKHB2, PMP22, POLR2L, POMP, PPIA, PPIB, PPP1R12A, PRDX1, PRDX6, PRNP, PROS1, PRRX1, PRSS23, PSMA2, PSMA5, PSMB1, PSMB3, PSMB4, PSMB5, PSMB6, PTN, PTP4A2, PTPRE, PTPRJ, RAC1, RACK1, RAMP1, RASAL2, RBMS1, RCAN1, RDH11, RDX, REX1BD, RHOB, RHOC, RHOJ, RNASEK, RNF7, RPL10, RPL10A, RPL11, RPL12, RPL13, RPL13A, RPL14, RPL15, RPL17, RPL18, RPL18A, RPL19, RPL21, RPL22, RPL23, RPL23A, RPL24, RPL26, RPL27, RPL27A, RPL28, RPL29, RPL3, RPL30, RPL31, RPL32, RPL34, RPL35, RPL35A, RPL36, RPL36A, RPL36AL, RPL37, RPL37A, RPL39, RPL4, RPL41, RPL5, RPL6, RPL7, RPL7A, RPL8, RPL9, RPLP0, RPLP1, RPLP2, RPS10, RPS12, RPS13, RPS14, RPS15, RPS15A, RPS16, RPS17, RPS18, RPS19, RPS2, RPS21, RPS23, RPS24, RPS25, RPS26, RPS27, RPS27A, RPS28, RPS3, RPS3A, RPS4X, RPS4Y1, RPS5, RPS6, RPS6KA3, RPS7, RPS8, RPS9, RPSA, S100A11, S100A16, S100B, SARAF, SAT1, SBDS, SC5D, SCD, SCD5, SCRG1, SDC3, SDCBP, SELENOH, SELENON, SEMA5A, SEPTIN11, SEPTIN2, SERBP1, SERF2, SERINC1, SERPINA3, SERPINE2, SET, SF3B6, SGCB, SH3BGRL3, SH3BP5, SLC25A6, SLCO3A1, SLIT2, SOD1, SPARC, SPARCL1, SPATS2L, SPP1, SPRY2, SQLE, SSR4, STARD4, STK17A, STK32A, SUCO, SUSD4, SYNE1, SYNM, SYT11, TAGLN, TAGLN2, TBCA, TCEAL9, TGFBR2, THBS1, TIMP1, TIMP2, TMA7, TMEM123, TMEM158, TMEM160, TMEM258, TMEM50A, TMEM59, TMEM9B, TMSB10, TMSB4X, TMT1B, TNFRSF12A, TOMM20, TOMM5, TOMM7, TPT1, TRIB2, TRMT112, TSC22D1, TUBB2B, TUBB3, UBA52, UBL5, UCHL1, VAT1L, VIM, VMP1, WDR83OS, WWTR1, YBX1, YWHAB, ZMAT3, ZNF706
